Paper: PMC7405617
Gene lists read by software from the paper's tables and supplementary files (Rummagene). Names were converted to human gene symbols, whatever the organism studied; row order is not kept.

Column: medscimonit-26-e919965.nxml--Gene
Caption: hub genes with high centrality in the PPI network were mined. As shown in **Table 1**  Top 10 hub genes based on netweenness centrlity, closeness centrality and degreeCDK1QSOX1CCNA2AURKBCCNB1MAD2L1TFBUB1BC3AR1FGG
Genes (10): C3AR1, BUB1B, QSOX1, MAD2L1, CCNB1, AURKB, CCNA2, FGG, TF, CDK1
